Paper: PMC2670817
Gene lists read by software from the paper's tables and supplementary files (Rummagene). Names were converted to human gene symbols, whatever the organism studied; row order is not kept.

Column: 1756-9966-28-45.nxml--Diagnosis
Caption: stage, adjuvant therapy, time of follow-up, and reconstruction type, have been summarized in Table **1**  Patient DataCSRCSMLNHLCBRCBOS
Genes (5): RTEL1, CS, THPO, MID1, ARPP21
